Gene lists read by software from the paper's tables and supplementary files (Rummagene). Names were converted to human gene symbols, whatever the organism studied; row order is not kept.

Genes (7): ADM CNNM3 FGD5 LSM3 SOCS5 TNFSF12-TNFSF13 TP53
Column: 42003_2022_4267_MOESM9_ESM.xlsx-Sheet1-Unnamed_5
Caption: length (N = 5), head circumference (N = 3), gestational age (GA, N = **6**)  Supplementary Data 6

Genes (5): HK1 IRAG1 KDM6B SLC6A6 TTC7A
Column: 42003_2022_4267_MOESM9_ESM.xlsx-Sheet1-Unnamed_12
Caption: length (N = 5), head circumference (N = 3), gestational age (GA, N = **6**)  Supplementary Data 6

Genes (25): CMIP CNN3 CSRP3 E2F2 EPHX3 FER1L5 FIGNL2 GPR37L1 GPX1 HK1 IQSEC1 IRAG1 KDM6B LAMC1 LGR4 NDRG1 PPP2R2A RBPMS SLC6A6 ST6GALNAC4 SYT16 TGM1 TMEM82 TTC7A ZP3
Column: 42003_2022_Article_4267.nxml--Unnamed_12
Caption: Among the **2**  Meta-analysis results from the model adjusted for maternal age, parity, maternal education, maternal smoking and putative cellular heterogeneity, showing the 27 Bonferroni significant CpGs associated with maternal ppBMIClosest GeneFER1L5IRAG1TTC7ALINC00460SYT16E2F2RBPMSGPR37L1EPHX3GPX1FIGNL2TMEM82CNN3ZP3NDRG1ST6GALNAC4CSRP3HK1LGR4PPP2R2ALAMC1IQSEC1SLC6A6TGM1KDM6BCMIP

Paper: PMC9709064
